Paper: PMC8480024
Source: Rummagene, which extracts columns of genes from supplementary tables. Genes are given as human symbols even where the study used another organism, and not in the table's order.

Column: 13045_2021_Article_1169.nxml--Synthetic_lethal_partner
Caption: synthetic lethal interaction between ATR and p53 using the selective ATR inhibitor VE-821 (Table **4**)  Synthetic lethal partners with mutp53ATRCHK1p38MAPK/MK2WEE1PLK1PIP4K2BHK2mTORPDGFRβPLA2G16
Genes (7): ATR, CHEK1, HK2, PIP4K2B, PLAAT3, PLK1, WEE1
